Paper: PMC7720611
Source: Rummagene, which extracts columns of genes from supplementary tables. Genes are given as human symbols even where the study used another organism, and not in the table's order.

Column: 12864_2020_Article_7276.nxml--Gene
Caption: mab-3-related transcription factor, transcription factor Sox-8, sperm surface protein 17, sex determining protein Fem-1, TSSK**4**  Candidate genes significantly expressed in hermaphroditic gonads of giant clamZPFOXI1VICYCBP62FOXN2LHX65HTRB2DRD2FOXL2CNGB15HTRVGRATRXTSSK4SPSP17SOX8SMKXSPATA17SPAA8
Genes (13): ATRX BMP6 CNGB1 DRD2 FOXI1 FOXL2 FOXN2 HEPHL1 LHX6 SOX8 SPATA17 TFF2 TSSK4
